Gene lists read by software from the paper's tables and supplementary files (Rummagene). Names were converted to human gene symbols, whatever the organism studied; row order is not kept.

Genes (10): MUC12, MUC4, NPIPA8, LPA, MUC6, RPS17, NBPF26, WASHC2C, HLA-DRB5, WASHC2A
Column: mmc1.xlsx-CNV-Gene_refGene

Genes (41): ARHGEF25, FRYL, DMD, MED13, NDFIP1, APOB, BICD1, TMEM74B, ANK1, BIN1, TBC1D23, RBM27, RUNDC1, BMP2K, PPME1, MEF2C, CREB3L3, MAP2K4, ZNF148, PSMD9, NBEA, GRIN2B, HELLS, NDC80, MKLN1, HOXB4, PAX2, VPS35, DEPDC5, HNRNPH3, KAT14, ZSWIM6, SEM1, TIMP2, PDP1, ARID1A, NCOA6, KCNJ9, ARX, LRIG3, NR5A1
Column: mmc2.xlsx-intersection_of_P5_and_P10_55-Gene_refGene

Genes (375): NAV1, ABTB3, TMEM39B, HIPK1, TG, SNX29, DOK4, SEMA4F, DGKI, DQX1, SRCIN1, NAA40, VRK1, SLC5A1, TMEM47, EHBP1, GRIN2D, MSX2, DENND5B, PRPF40B, HIVEP1, SH3KBP1, RBM26, MPP4, THAP2, BMPR1B, RYR3, COLQ, ADAM32, ZNF646, CHRD, RPRD1B, CREBRF, STX6, ATP6V1D, MYO7A, PPP4R2, SCAF8, BAZ1A, ZNF687, ADAM10, HNRNPD, MRTFB, DRGX, PAX8, RASL12, SLC12A3, ATP11B, WDR62, NAIP, EEIG1, HMGCR, PAPOLG, VCL, GRK1, NFASC, SFMBT2, DNAH9, STOX2, MARK1, ATP6V1C2, KCNJ2, LANCL3, TTN, HELT, THAP7, BCAS3, MYO15B, SRP68, FBXO11, BLTP1, ZZEF1, SLC6A20, ANKLE2, B4GALNT3, SV2C, ETF1, BLTP2, SLC6A13, DGCR2, MCTS1, SORL1, PTPRF, THAP4, RPGRIP1, HRH3, STXBP1, LIPE, UGGT1, CACNA1A, SLC22A3, GBX2, ABCF3, SIDT2, UBQLN1, ESYT2, XPO4, BCOR, INPP4B, SLC6A4, DEUP1, TSPAN13, TUBA1A, BCORL1, FXR1, PLCG2, FBXW4, SLC25A12, VANGL1, CREBBP, TTI1, TFAP2B, PPWD1, TENM4, CTNNA3, ZFYVE9, ARAP3, HERC1, STAB2, ANKUB1, CDH11, ANAPC4, FHIP1A, SORCS2, MTMR4, CNGA3, SGIP1, ATOH1, OTP, TGFBR1, ACER1, NSD1, VPS13C, UBE2E3, PLCE1, SP6, HMGA2, PLK2, SIN3A, APBA1, RAB11A, IGFN1, NOL4L, UNK, FOXP2, GRID2, NCOR2, BRINP1, SOS1, E2F3, UNC79, PRPF8, ABCA2, CDH2, PDLIM3, INSIG1, RHOBTB2, OTUD6B, OLIG2, RIPOR1, LMBR1, KCNB2, PHYHIPL, NCAPH, RALGDS, TMEM185A, GEN1, TNRC6C, ANKRD17, SFI1, RIC1, SLC11A2, RDH16, ABI1, RAI14, SRRM2, CBLB, GCC1, PCYT2, TRIOBP, EIF4G3, RASSF6, SLC16A10, MKLN1, DMRTB1, PTAR1, OSBPL1A, ARMH3, TMPRSS11E, MAP1A, UBE2D2, SLC1A3, ECPAS, CDC14A, ATRNL1, SNTB2, HCN2, FAM43B, FEZ2, PHF2, FAR1, TMEM63A, ALS2, CTNNA2, CNKSR2, ANKS6, MORC3, ADGRB3, KRTAP9-7, SMARCA1, GABRB3, CTNNA1, EVC2, KIRREL2, MGA, OPLAH, WDFY3, RELN, DHX16, ARMC8, PBRM1, UBR4, NKX2-5, COCH, TMEM198, TTLL1, STXBP6, TEX2, KYNU, SUSD6, MCOLN1, IL22RA2, IGDCC4, ZCCHC2, SPATA31F1, MFF, DEPDC5, GPR45, CNGA1, CNTFR, MOK, F11R, MAPK10, SMURF1, FAM120C, SEMA3D, TBCD, PHF12, TRO, LRBA, CSAD, PHF3, ETS1, ADCY5, NWD2, INO80, BSX, ABCA1, PSEN2, THPO, JAK2, TMEM9B, WIPF3, CUL1, ZCCHC24, BICRA, FAM163B, ZBED8L, ASPSCR1, GSK3B, SHANK2, PRRC2B, ARID1A, TREH, PRRT1, BNIP2, MTHFD1L, FAM135B, SOWAHB, SCN8A, HOXC9, CTNND2, MTPN, MMADHC, NR1D1, AGO2, ARHGAP26, ARID1B, MUC4, CELF5, JRKL, RNF19B, AHNAK, AGO4, PDE4D, RNF6, PI4K2A, SPG11, SPRYD3, PFKM, ETFRF1, LRRN1, LYN, STAC2, CNNM1, TMEM145, SERINC1, TMPRSS7, RALA, TRRAP, TLE1, SLC38A2, TTBK2, CHD4, KAT14, GSTM1, PCSK1, CALB2, TCF21, SOCS7, HDX, FRMD3, STARD9, MPND, TUT1, RNF168, RAB39B, MAFF, USP13, VSX1, IDH3G, TBC1D13, SFXN3, CREB1, DNAH6, DOC2A, PTPRT, SIM2, MTMR12, SCAPER, SF1, SLC4A10, RASA1, TRAPPC8, NCOR1, FKBP11, PDE6A, FRMPD4, MYO1F, CEP350, ATP7A, PPARGC1B, AHCY, SRPK1, PRB2, TPCN1, NOS2, RIMS1, FMR1, VSIG8, KCNT1, MAGI1, LAMTOR1, SETD1A, B3GNT8, ZMYND11, PPP3R1, CNOT9, LAMA4, SYVN1, GALNT13, ARHGAP6, CHD6, PATL1, BBS7
Column: mmc2.xlsx-P5_unique_533-Gene_refGene

Genes (497): RHOA, CRABP1, DMTN, IFT172, RELN, PDS5A, TNRC6B, MGAM2, DPH7, CACNA2D2, TFAP2A, ACTR1A, NOL10, MYL7, CACNA1D, EFNB2, NPTN, SIRT6, RNF146, NTRK2, C9orf72, DVL1, NEFM, TEAD3, SLAIN2, PCDH15, ATL2, MACF1, ELAVL3, IREB2, KRT17, FUCA1, PRKAR2A, CNGB1, KCNK6, CPNE2, BLTP1, TFDP2, IVNS1ABP, CDK12, EDEM3, CSNK1D, TADA3, VPS13B, COPB1, HNF4G, ARHGAP20, POTEC, COL4A2, TMEM209, MROH7, TMEM168, INPP4B, ABHD18, AGAP1, PTPRU, TTYH2, GOLGA3, HOXA2, OR6A2, ITGB7, TPCN1, EMC1, SMG8, DIP2C, NUDT21, HM13, VGLL3, SBNO1, RET, CORO2B, MLLT3, EEF1G, CD37, BCLAF1, LIAS, TRAPPC8, CSTF3, CEP41, TSC22D2, ZNF76, BAZ1B, RFWD3, ADGRB2, SEC22A, TIMM8A, PLEKHD1, ADRB2, SUPT4H1, ARX, REPS1, OTUD7B, MOV10, SACK1G, GRAP2, PAM, DCHS2, AQP3, ENTREP2, BABAM2, CCDC47, SHPRH, FAF1, SLC41A1, APPL1, PIK3CA, MBTPS1, RPRM, HS3ST3A1, NID2, CELF3, SMIM28, RGS4, CELF6, RMDN2, SMYD3, GRIN2B, FAM219B, CSDE1, CRIM1, MINK1, NEK8, CUL4A, FLNC, PELP1, ACTN2, DOP1B, EMC7, NSMF, VCL, RTN1, MCM3, INO80D, SMARCA5, TTN, KAT5, STARD3NL, OR6K6, HUWE1, ZIC5, MTMR8, DRG1, PSD2, TIMP2, ROCK2, PRB2, LDB2, SMARCC2, ZFHX2, DDIT3, SLC7A4, IVD, GPR62, CELF1, WDR70, RPGRIP1L, PATL1, SLC6A1, SH2D3C, SGIP1, RUNX2, HDIP1, TAF8, IPO11, ACVR2A, FOXA3, CHRD, PPP3CB, G3BP1, BTAF1, POU3F4, MAP3K12, LGR6, SMAD5, ACTC1, SLC7A11, NYX, MEGF8, GRIN2A, PLXDC2, NEB, CHID1, MAPKBP1, SCN5A, PHIP, ZNF397, MICAL2, FKBP15, ABCA12, FNBP4, FLVCR2, SPEG, ADAMTS19, SMCHD1, IMPDH1, MEIOC, TENT2, PPP2CA, MTSS1, TAS2R9, NELL1, ACSS1, PRDM12, C5orf34, DDX20, EXOC4, TCF20, SEMA6D, PLEC, PARP6, UNC13A, MTOR, AHCYL1, JPH1, PPP1CC, ADGRB1, SEH1L, TPR, SPTAN1, PPP3R1, MYLK4, JADE2, ABCC5, ZDHHC14, CLYBL, KANSL3, THOC1, SYBU, PTOV1, FES, LRP1, TTYH1, NF1, SNAI3, TSPAN17, LRP6, LCOR, EFEMP1, BRINP3, CUL3, FGF12, YAP1, GPR156, NBAS, CAMK1, GRIA3, UQCRC1, MPZ, SORCS1, ECPAS, AXIN2, PDLIM7, GPATCH8, JMJD1C, ZFP36L2, PRRT2, SUCO, STAG1, MED13, HIVEP2, KCNH5, TENT4B, ATP10A, BAZ2A, NOTCH4, MAT1A, NCOA6, RAB21, SLC12A3, RAB44, IRAK2, GLI1, MKLN1, CDH11, ATP7B, SNX19, EIF5, PLOD2, MSLN, MBOAT7, NPEPPS, KMT2B, CDC73, PDIK1L, P3H1, TCF15, DYNC2H1, NLK, INAVA, TSC22D1, PRRC2B, DNAJC9, CAPN2, CDH9, PAPPA2, DKC1, GALNT1, ABCB1, SACM1L, RSPRY1, DUSP1, PLEKHA5, SAP30BP, PCDH10, KMT2A, MED14, ARFGEF1, TRIM24, ZNF608, NFKBIL1, GTF3C1, NCBP1, ANKRD54, CWC22, HECW2, FGF13, TMPRSS15, OR5P3, RMND5A, PLEKHM2, PHF20L1, TUT7, TSC1, SRGAP3, CXCR2, SMARCA1, GIT2, TSPAN4, TSPAN3, ZAN, YIPF4, USP34, WDTC1, OR8U3, DCAF11, FIGNL1, PLCB1, KDSR, TOP2A, PANK1, AP3B2, IRF2, DLX3, HDAC8, LAMA5, IQSEC2, MMD, H2AJ, STARD10, GIGYF2, COL12A1, USP7, FANCD2, CAMSAP1, BSX, TADA2A, SZRD1, TLL2, PLEKHG3, PREX1, TTLL6, MAP2K7, IQGAP1, DENND5A, DAAM1, METTL14, DTNBP1, MOBP, NTM, PALS1, PRKCH, DMD, ADCK1, HSPA4L, POGK, CNBP, SENP6, TMEM222, RAB28, HERC2, CEMIP, SYNCRIP, NAPB, GAREM2, PPM1G, ST18, KIF7, TULP4, ELAPOR2, ST14, SIN3B, TCF4, CHRNA7, RGS12, KLHL28, NRG3, GNAI2, SRCAP, ZFX, POLR3A, PFKL, PENK, ARFIP2, RASSF2, HAL, HECW1, ANKS1A, TMEM74B, PCMT1, ACTR3, MTMR14, EBF3, RBM25, HTR2C, OSBPL1A, SHANK2, GALNT10, NANOS1, UNC80, APBB2, TNS2, ST3GAL3, MAF, LRRC58, ZNF341, SLC12A1, ZCCHC2, KMT2C, ERI3, GTF2A2, LMNB1, BICDL2, SYDE1, MED23, BEND7, CADPS, MINDY2, LCORL, ESPL1, CPSF7, CREBRF, PHF3, EGFLAM, GAB1, ARHGAP5, GREB1L, ZNF607, RUNDC1, SPG7, NDUFS1, ZC3H7B, F8, AKT1, UBR3, RSF1, MACROH2A2, ANXA1, SCAF4, DROSHA, AKAP6, PPFIA1, PLCB4, IFT57, ZMIZ2, ABLIM2, PSG3, SCAMP1, APEX2, UTRN, IGFBP2, OSGEPL1, SCN2A, FBXO42, UBR4, PDE6D, WNT5B, VLDLR, NEMF, DNAJC22, MIB1, RBFOX2, DCC, PIWIL2, ANK2, YEATS2, PDP1, NET1, WAPL, TNRC6C, TLR8, CENPU, CIT, ADNP, NSF, DYSF, CTNND1, PIKFYVE
Column: mmc2.xlsx-P10_unique_722-Gene_refGene

Paper: PMC11754162
